Source: Rummagene, which extracts columns of genes from supplementary tables. Genes are given as human symbols even where the study used another organism, and not in the table's order.

Genes (6): TGM3, AGR2, SAMHD1, ARHGDIB, HSPA5, EPCAM
Column: 10.1074_M116.065078_mcp.M116.065078-1.xlsx-Sheet2-Gene_Name
Caption: Supplemental Data

Paper: PMC5461543
